Source: Rummagene, which extracts columns of genes from supplementary tables. Genes are given as human symbols even where the study used another organism, and not in the table's order.

Genes (15): BTLA, ANGPT1, LTA4H, PPBP, BMP4, EGF, MRPL58, LYSMD3, C3, F10, PDGFA, SERPINI1, CREBZF, BDNF, PTN
Column: 10020_2024_Article_806.nxml-Table_2-Assay

Genes (58): ARG1, STAT5B, DCTN2, PSMD1, SAMD9L, PDGFA, ATP6V1D, CACYBP, CLEC1B, SPARC, SOST, BMP4, BTLA, FCN1, PPBP, BDNF, GBP2, C3, HLA-DRA, DKK1, MRPL58, PRTG, CREBZF, DCTN1, MPO, RNASE3, F10, EGFL7, ATP6V1F, KIAA1549L, AZU1, NEB, SIAE, LTA4H, CASP8, EGF, KLK13, SERPINI1, ATP6V1G1, CCL5, EDF1, IRAK4, SERPINA1, ANGPT1, LYSMD3, VAMP8, CXCL11, ENO1, HPSE, PDGFB, PRDX6, ITIH4, GLI2, PTN, SCRN1, CA4, ABHD14B, SORT1
Column: 10020_2024_806_MOESM1_ESM.docx-0-Assay; 10020_2024_806_MOESM1_ESM.docx-1-Assay; 10020_2024_806_MOESM1_ESM.docx-2-Assay

Paper: PMC11022403
